Gene lists read by software from the paper's tables and supplementary files (Rummagene). Names were converted to human gene symbols, whatever the organism studied; row order is not kept.

Genes (28): CREBBP SHANK3 RIMKLB SIK3 ABCA4 FGF9 MSR1 DCLRE1A MAF1 CSAG1 PLCXD3 PGK1 NAV3 ATP2A2 PBDC1 CDK19 POLE4 EPHB1 ENPP5 CADM2 ZFAND3 CALN1 TRPS1 OGFRL1 NCR2 STK38L CDC73 PIK3R3
Column: fpsyt-12-640463.nxml--Targets_Regulators

Paper: PMC8249727
